Gene lists read by software from the paper's tables and supplementary files (Rummagene). Names were converted to human gene symbols, whatever the organism studied; row order is not kept.

Genes (1321): A2M, AAMDC, ACADM, ACAP2, ACBD3, ACTA2, ACTB, ACTG1, ADAMTS9, ADH5, ADIRF, ADK, ADRM1, ADSL, AFDN, AIG1, AIMP1, AK1, AKAP13, AKAP9, AKR1A1, AKR1C1, AKR1C3, ALCAM, ALDOA, ALG5, ALKBH7, ANAPC11, ANAPC5, ANKHD1-EIF4EBP3, ANKRD37, ANP32A, ANP32B, ANP32E, ANTKMT, ANXA1, ANXA11, ANXA2, ANXA4, ANXA5, APBB1IP, APLP2, APOC1, APOC2, APOD, APOO, APP, APPL1, APRT, AREG, ARF4, ARFGAP3, ARHGAP10, ARHGAP18, ARHGAP29, ARID4A, ARID4B, ARID5B, ARL3, ARL6IP1, ARL6IP4, ARPC1B, ARPC2, ARPC3, ARPC5, ASAH1, ASAP1, ASL, ASPH, ASS1, ATF3, ATG3, ATOX1, ATP1A1, ATP2B1, ATP5F1A, ATP5F1B, ATP5F1C, ATP5F1D, ATP5IF1, ATP5MC1, ATP5MC2, ATP5MC3, ATP5ME, ATP5MF, ATP5MG, ATP5MJ, ATP5MK, ATP5PD, ATP5PF, ATP5PO, ATP6AP2, ATP6V0B, ATP6V1D, ATRX, AUP1, BACC1, BAX, BAZ1A, BAZ2B, BCAP29, BCL7C, BID, BLVRB, BNIP2, BOD1L1, BOLA3, BPIFB1, BRD4, BTF3, BUD31, BZW1, BZW2, C11orf58, C12orf57, C19orf33, C1QB, C1orf21, C1orf35, C1orf54, C3, C7, CA4, CALCOCO2, CALCRL, CALD1, CALM1, CALM2, CALR, CAMLG, CAMP, CAMTA1, CANX, CAPG, CAPZA2, CAPZB, CARD16, CARD8, CASP1, CASP4, CAST, CCAR1, CCDC25, CCDC34, CCDC47, CCDC50, CCDC90B, CCDC91, CCNB1, CCND2, CCNH, CCNI, CCNL1, CCT2, CCT3, CCT4, CCT6A, CCT8, CD163, CD34, CD36, CD3D, CD44, CD47, CD55, CD59, CD63, CD74, CDC123, CDC27, CDC40, CDC42, CDC50A, CDC5L, CDKN3, CENPC, CENPK, CENPW, CEP164, CEP350, CERT1, CFAP298, CFAP36, CFH, CHCHD2, CHCHD5, CHCHD7, CHD1, CHD2, CHD4, CHI3L2, CHID1, CHMP2A, CHORDC1, CHPT1, CHURC1-FNTB, CIAO2B, CIB1, CIMAP1B, CIRBP, CIRSR, CKLF-CMTM1, CLEC2B, CLIC3, CLINT1, CLIP1, CLTA, CLU, CMC1, CNIH4, CNOT2, CNOT6L, CNPY2, COL1A2, COL6A3, COMMD1, COMMD6, COMTD1, COPE, COPS2, COPS5, COPS9, COX17, COX4I1, COX5A, COX5B, COX6B1, COX6C, COX7A1, COX7A2, COX7B, COX7C, COXFA4, CPNE3, CPNE8, CPVL, CRBN, CREG1, CRIP1, CRYL1, CSDE1, CSNK1A1, CSPP1, CSRP2, CST3, CSTA, CSTB, CTHRC1, CTNNAL1, CTNNBL1, CTSC, CTSD, CTSH, CTSL, CTSS, CUX1, CXCL14, CXCL3, CYB5A, CYBA, CYC1, CYP20A1, DAB2, DAD1, DAPL1, DBI, DCN, DCTN3, DCXR, DDX17, DDX18, DDX21, DDX39A, DDX3X, DDX46, DDX5, DECR1, DEK, DENR, DGUOK, DHPS, DHRS7, DHX36, DNAJA1, DNAJB1, DNAJC1, DNAJC15, DNAJC2, DNAJC21, DNAJC3, DNAJC4, DNAJC7, DNAJC8, DNMT1, DNPH1, DPP7, DRAP1, DSTN, DUT, DYNC1LI2, DYNLT2B, EBNA1BP2, ECH1, ECI1, ECRG4, ECSCR, EDF1, EDN1, EDNRB, EEA1, EEF1A1, EEF1B2, EEF1G, EEF2, EFHD2, EIF1, EIF2AK1, EIF2AK2, EIF2AK4, EIF3A, EIF3D, EIF3E, EIF3F, EIF3G, EIF3H, EIF3K, EIF3L, EIF3M, EIF4A1, EIF4A2, EIF4A3, EIF4B, EIF4G2, EIF5, EIF5A, EIF6, ELF1, ELOB, ELOC, EMC3, EML4, EMP1, EMP2, EMP3, ENO1, ENY2, EPS15, EPS8, ERCC1, ERGIC2, ERGIC3, ERICH1, ERLEC1, ERP44, ESD, ETFA, ETFB, ETHE1, ETS2, EXOSC7, EXOSC8, EXOSC9, EZR, F3, FAAP20, FABP1, FABP4, FABP5, FAM107B, FAM162A, FAM177A1, FAM204A, FAM50A, FASTK, FAU, FBL, FBP1, FBXO9, FCER1G, FCGRT, FCHO2, FCN3, FDPS, FEZ2, FGGY, FH, FIBP, FIS1, FKBP11, FKBP2, FKBP3, FKBP5, FLT1, FMC1-LUC7L2, FNBP1L, FOS, FOSB, FOXP1, FRA10AC1, FST, FTH1, FTL, FUOM, FUS, FXYD3, FXYD5, FYB1, FYRD1, GADD45A, GADD45B, GAPDH, GBP2, GCC2, GLIPR1, GLRX3, GMFG, GNG5, GNL3, GNLY, GOLGB1, GPATCH4, GPBP1, GPCPD1, GPX4, GRSF1, GSN, GSPT1, GSTK1, GSTO1, GSTP1, GTF2A2, GTF2F2, GTF2I, GTF3A, GTPBP4, GTPBP8, GUK1, GZMA, H2AZ2, H3-3B, HADHA, HAGH, HAMP, HBB, HBEGF, HCST, HDLBP, HEBP2, HELLS, HEXA, HEXB, HIKESHI, HINT1, HINT2, HMGB1, HMGB2, HMGB3, HMGN2, HMGN3, HMMR, HNRNPA1, HNRNPA2B1, HNRNPA3, HNRNPAB, HNRNPD, HNRNPDL, HNRNPH3, HNRNPK, HNRNPM, HNRNPR, HNRNPU, HP1BP3, HPGD, HSBP1, HSDL2, HSP90AA1, HSP90AB1, HSP90B1, HSPA8, HSPA9, HSPB1, HSPD1, HSPE1-MOB4, HSPH1, HYI, HYPK, ID2, IDH3B, IDH3G, IER3IP1, IFI16, IFI30, IFITM3, IFNGR1, IFT25, IFT27, IFT57, IGF1, IGFBP6, IGFBP7, IL1B, IL1R1, IL1R2, IL33, IL33R, IL6ST, IL7R, ILF3, IMPDH2, IQGAP2, IRF1, IRF2, ISCU, ISG20, ITGA6, ITGB1, ITGB1BP1, ITLN1, ITM2B, ITSN2, JAK1, JMJD1C, JPT1, JTB, KATNBL1, KDELR1, KIF22, KIF2A, KIF5B, KIN, KLRB1, KMT2E, KRAS, KRR1, KRT14, KRT17, KRT18, KRT19, KRT7, KRTCAP2, KTN1, KYNU, LAMTOR2, LAMTOR4, LARP7, LARS1, LCMT1, LCN2, LCN6, LDB2, LGALS1, LGALS2, LGALS3, LIFR, LIMA1, LIMCH1, LMAN1, LMNA, LMO7, LPIN2, LRMDA, LRRFIP1, LRRFIP2, LSM3, LSM7, LSM8, LUC7L3, LXN, LY75-CD302, LY96, LYAR, LYZ, LZIC, MACROD1, MACROH2A1, MAGOH, MALSU1, MAOA, MAP1LC3B, MARCO, MATR3, MCL1, MCTS1, MCUB, MCUR1, MDH1, MDH2, MDM2, MED4, MESD, METTL26, METTL5, MFAP5, MFSD1, MGLL, MGP, MGST2, MGST3, MICOS10-NBL1, MICOS13, MIER1, MLEC, MMP7, MNAT1, MNDA, MORF4L1, MPC2, MRPL11, MRPL13, MRPL2, MRPL20, MRPL21, MRPL37, MRPL39, MRPL47, MRPL51, MRPL52, MRPL53, MRPL55, MRPS10, MRPS15, MRPS16, MRPS18C, MRPS21, MRPS31, MS4A4A, MS4A6A, MS4A7, MSN, MSRB2, MT1A, MT1E, MT1F, MT1G, MT1H, MT1M, MT1X, MT2A, MTCH2, MTDH, MTIF3, MTSS1, MTUS1, MVP, MYL5, MYL6, MYL6B, MZT2A, MZT2B, NAA38, NACA, NAE1, NAMPT, NANS, NAP1L1, NAPSA, NASP, NAXE, NBDY, NCOA7, NCOR1, NDFIP1, NDUFA1, NDUFA11, NDUFA12, NDUFA13, NDUFA2, NDUFA7, NDUFAB1, NDUFAF3, NDUFAF6, NDUFB1, NDUFB10, NDUFB11, NDUFB2, NDUFB3, NDUFB4, NDUFB6, NDUFB7, NDUFB8, NDUFB9, NDUFC1, NDUFC2, NDUFS2, NDUFS3, NDUFS4, NDUFS5, NDUFS6, NDUFS7, NDUFS8, NDUFV1, NDUFV2, NDUFV3, NEDD8, NEDD8-MDP1, NEMF, NENF, NEXN, NFIB, NFIC, NFIX, NFKB1, NFKBIA, NFKBIZ, NFU1, NICOL1, NIFK, NIT2, NKAP, NKG7, NME1-NME2, NME2, NOP53, NOP56, NOP58, NOPCHAP1, NOSIP, NPC2, NPM1, NRDC, NSA2, NSMCE1, NSMCE4A, NSRP1, NTHL1, NUB1, NUCB2, NUCKS1, NUCLEOLIN, NUDC, NUDT22, NUDT5, NUPR1, NUSAP1, OAZ1, OCIAD2, OFD1, OLR1, OPTN, OS9, OSBPL1A, OSBPL8, OSBPL9, OST4, OSTF1, PA2G4, PABPC1, PABPC4, PABPN1, PAFAH1B1, PAK1IP1, PAK2, PALMD, PAPOLA, PARK7, PARP1, PAXX, PBDC1, PBRM1, PCM1, PDCD4, PDCD5, PDGFA, PDIA3, PDLIM4, PDXK, PEDS1-UBE2V1, PET100, PEX16, PFDN2, PFDN5, PFN1, PGC, PGLS, PHF14, PHF20L1, PHPT1, PICALM, PIH1D1, PIN4, PITPNB, PLA2G2A, PLAAT3, PLAC8, PLAC9, PLEKHA3, PLEKHA5, PLIN2, PLPP3, PMM2, PMP22, PMPCB, PNISR, PNKP, PNN, PNRC1, PNRC2, POLD2, POLR2F, POLR2G, POLR2I, POLR2J, POLR2L, POLR3GL, POMP, POSTN, PPA2, PPFIBP1, PPIB, PPIG, PPIH, PPM1G, PPP1R12A, PPP1R14A, PPP1R14B, PPP1R2, PPP1R7, PPP2R2A, PQBP1, PRC1, PRDX1, PRDX2, PRDX4, PRDX5, PRDX6, PRELID1, PRG4, PRKAR2B, PRKDC, PRMT1, PRPF40A, PRRC2C, PRXL2A, PSAP, PSIP1, PSMA2, PSMA3, PSMA4, PSMA5, PSMA7, PSMB1, PSMB10, PSMB2, PSMB4, PSMB6, PSMC3, PSMC5, PSMD12, PSMD8, PSME1, PSME2, PSMG2, PSMG4, PSTPIP2, PTGDS, PTGES3, PTGES3L-AARSD1, PTGR1, PTMA, PTMS, PTP4A2, PTPN1, PTPN11, PTPN6, PTPRE, PTTG1, PTTG1IP, PWP1, PYCARD, QARS1, QKI, RAB11A, RAB11FIP1, RAB13, RAB14, RAB2A, RAB8B, RABAC1, RAC1, RACK1, RAD23A, RAD50, RALBP1, RANBP1, RARRES1, RARRES2, RARS2, RASGRP2, RASSF4, RBIS, RBM25, RBM27, RBM3, RBM39, RBM8A, RBP1, RBP7, RBPJ, RBPMS, RBX1, RDX, REEP3, REEP5, REL, RER1, RETN, REX1BD, REXO2, RFC1, RFC4, RFXANK, RGCC, RGS16, RGS2, RHOA, RHOBTB3, RHOQ, RIOK3, RMDN1, RNASEH2B, RNASEH2C, RNASET2, RNF114, RNF130, RNF181, ROCK1, ROCK2, ROMO1, RPAIN, RPL10, RPL10A, RPL11, RPL12, RPL13, RPL13A, RPL14, RPL15, RPL17, RPL18, RPL18A, RPL19, RPL21, RPL22, RPL22L1, RPL23, RPL23A, RPL24, RPL26, RPL27, RPL27A, RPL28, RPL29, RPL3, RPL30, RPL31, RPL32, RPL34, RPL35, RPL35A, RPL36, RPL36A-HNRNPH2, RPL37, RPL37A, RPL38, RPL4, RPL41, RPL5, RPL6, RPL7, RPL7A, RPL8, RPL9, RPLP0, RPLP1, RPLP2, RPN2, RPP30, RPS10, RPS11, RPS12, RPS13, RPS14, RPS15, RPS15A, RPS16, RPS19, RPS2, RPS20, RPS21, RPS23, RPS24, RPS25, RPS26, RPS27, RPS27A, RPS27L, RPS28, RPS29, RPS3, RPS3A, RPS4X, RPS5, RPS6, RPS7, RPS8, RPSA, RRBP1, RRP9, RSF1, RSL1D1, RSRC1, RSRC2, RTF1, RTN4, RTRAF, RUFY1, RUVBL2, RWDD1, S100A10, S100A11, S100A13, S100A2, S100A4, S100A6, S100A8, S100A9, SAA1, SAA2, SAMHD1, SAP18, SAR1A, SASH1, SAT1, SBDS, SCAF11, SCFD1, SCGB1A1, SCGB3A1, SCGB3A2, SCP2, SDAD1, SDHB, SEC11C, SEC14L1, SEC31A, SEC61B, SEC61G, SEC62, SEC63, SELENOH, SELENOK, SELENOM, SELENOS, SEM1, SENP6, SEPTIN10, SEPTIN7, SERBP1, SERP1, SERPINB1, SERPINE1, SERPINF1, SERPING1, SET, SF3B2, SF3B6, SFPQ, SFT2D1, SFTPB, SFTPC, SGK1, SH3GLB1, SHARPIN, SIVA1, SKP1, SLC25A24, SLC25A3, SLC25A36, SLC35B1, SLC4A7, SLIRP, SLPI, SLTM, SMAP1, SMAP2, SMARCC1, SMARCE1, SMC1A, SMC2, SMC3, SMC4, SMC5, SMCHD1, SNAPC1, SNCG, SNF8, SNRPA1, SNRPB, SNRPB2, SNRPD1, SNRPD3, SNRPF, SNURF, SNW1, SNX10, SNX2, SNX6, SNX9, SOD1, SOD2, SON, SP100, SP110, SPARCL1, SPATA6, SPATS2L, SPCS2, SPCS3, SPRY1, SPTBN1, SQOR, SREK1IP1, SRFBP1, SRI, SRM, SRP14, SRP19, SRPK1, SRPRA, SRRM1, SRRM2, SRSF10, SRSF11, SRSF3, SRSF4, SRSF5, SRSF7, SSB, SSBP1, SSR3, SSR4, ST13, STAT3, STAU1, STOML2, STX8, STXBP2, SUB1, SUCLG1, SUDS3, SUGT1, SURF1, SURF2, SVIL, SWAP70, SYAP1, SYNCRIP, SYNE2, TACC1, TAF10, TAF1D, TALDO1, TAOK3, TAX1BP1, TBCA, TBCB, TCEA2, TCEA3, TCEAL4, TCF25, TCF4, TCP1, TECR, TESC, TFAM, TFDP2, TFF3, TFPI, TFRC, TGFBR2, TGOLN2, TGS1, THOC2, THYN1, TIMM13, TIMP1, TIMP2, TKT, TLN1, TM4SF1, TM9SF3, TMA7, TMBIM6, TMEM126A, TMEM147, TMEM14B, TMEM14C, TMEM176A, TMEM208, TMEM219, TMEM220, TMEM238, TMEM258, TMEM40, TMEM50A, TMEM59, TMEM97, TMOD3, TMSB10, TMSB4X, TMX4, TNFAIP2, TNFAIP6, TNFSF10, TNFSF13B, TNNT1, TNNT3, TNRC6B, TOMM6, TOMM7, TOP1, TOP2A, TPD52, TPM1, TPM2, TPM3, TPM4, TPR, TPRKB, TPT1, TRAM1, TRAPPC2L, TRAPPC6A, TREM1, TREM2, TRMT112, TRPT1, TSLIG1, TSPAN8, TTC19, TXN, TXNDC17, TXNIP, TXNL1, TXNRD1, TYMP, TYROBP, TYW3, U2SURP, UBA52, UBE2B, UBE2C, UBE2D1, UBE2D2, UBE2D3, UBE2H, UBE2K, UBE2Q2, UBL5, UBN1, UBXN1, UBXN4, UCHL3, UFC1, UFD1, UPF3A, UPF3B, UPP1, UQCC2, UQCR10, UQCR11, UQCRB, UQCRC1, UQCRH, UQCRQ, URI1, UROD, USP16, USP7, USP8, UTRN, UVRAG, UXT, VAPA, VCAN, VCL, VDAC1, VIM, VPS28, VPS29, VPS35, VPS36, VRK1, VWF, WASF2, WASHC3, WASL, WBP4, WDR54, WDR83OS, WFDC2, WNK1, XPA, XPO1, XRCC5, XRN2, YBEY, YBX1, YBX3, YIF1A, YWHAB, YWHAZ, ZC3H13, ZC3H15, ZCCHC17, ZFAND2A, ZFAND5, ZNF326, ZNF331, ZNF706, ZRANB2
Column: elife-70692-supp2.xlsx-table3A-geneR1A_uniq
Caption: of 1353 of genes with computable SpliZ scores as having consistent compartment-specific splicing effects (**Supplementary file 2**)  Differential alternative splicing per compartment.Separate table with the p-value based on the SpliZ and SpliZVD for each gene in each dataset, testing differences between compartments. The gene name, SpliZ p-value, SpliZVD p-value, and largest magnitude median for all compartments for SpliZ and SpliZVD for each gene are given by the geneR1A_uniq, perm_pval_adj_scZ, perm_pval_adj_svd_z0, max_abs_median_scZ, and max_abs_median_svd_z0 columns, respectively. (A) Human individual 1 10X; (B) human individual 2 10X; (C) human individual 1 SS2; (D) human individual 2 SS2; (E) lemur individual 1 10X; (F) lemur individual 2 10X; (G) mouse individual 1 10X; (H) mouse individual 2 10X

Genes (743): A2M, AAMDC, ACTA2, ADIRF, ADRM1, ADSL, AK1, AKAP13, AKR1A1, AKR1C3, ALDOA, ALG5, ALKBH7, ANP32B, ANXA1, ANXA11, ANXA2, ANXA5, APLP2, APOC1, APPL1, APRT, AREG, ARHGAP10, ARHGAP18, ARHGAP29, ARID4B, ARID5B, ARL13B, ARL6IP1, ARL6IP4, ARPC1B, ARPC2, ARPC3, ASAP1, ASPH, ATF3, ATOX1, ATP5F1A, ATP5F1B, ATP5F1C, ATP5F1D, ATP5IF1, ATP5MC1, ATP5MC2, ATP5MC3, ATP5ME, ATP5MF, ATP5MG, ATP5MJ, ATP5MK, ATP5PD, ATP5PF, ATP5PO, ATP6V0B, AUP1, BACC1, BAX, BAZ1A, BBX, BCL7C, BLVRB, BTF3, BUD31, C11orf58, C12orf57, C19orf33, C1orf35, C1orf54, C3, CALD1, CALM1, CALR, CAPG, CARD16, CASP4, CAST, CCDC25, CCDC47, CCDC91, CCNH, CCNL1, CCT4, CD36, CD47, CD55, CD63, CD74, CDC27, CDC40, CFAP36, CFLAR, CHCHD2, CHCHD5, CHD1, CHD2, CHI3L2, CHID1, CHMP2A, CHORDC1, CHURC1-FNTB, CIAO2B, CIB1, CIMAP1B, CIRBP, CIRSR, CKLF-CMTM1, CLEC2B, CLIC3, CLU, CNIH4, CNPY2, COMMD6, COPE, COX17, COX4I1, COX4I2, COX5A, COX5B, COX6B1, COX6C, COX7A1, COX7A2, COX7B, COX7C, COXFA4, CPNE3, CPVL, CRELD2, CRIP1, CSNK1A1, CSRP2, CST3, CSTB, CTSC, CTSH, CXCL12, CXCL14, CYBA, DAB2, DAD1, DALRD3, DBI, DCXR, DDX17, DDX3X, DDX46, DDX5, DECR1, DEK, DGUOK, DHPS, DHRS7, DHX36, DNAAF1, DNAJA1, DNAJC1, DNAJC15, DNAJC21, DNAJC8, DNMT1, DNPH1, DPP7, DRAP1, DSTN, DUT, DYNC1LI2, ECH1, ECSCR, EDF1, EDNRB, EEA1, EEF1B2, EEF1G, EFHD2, EIF1, EIF3D, EIF3E, EIF3G, EIF3H, EIF3K, EIF3L, EIF3M, EIF4A1, EIF4A3, EIF4B, EIF5, ELF1, ELOB, ELOC, EMC3, EMP3, ENO3, ENY2, EPS8, ERCC1, ERGIC3, ERLEC1, ERP44, ESD, ETFB, ETHE1, ETS2, EZR, FABP4, FABP5, FAM177A1, FAM204A, FAM50A, FASTK, FAU, FBP1, FCGRT, FDPS, FEZ2, FIBP, FIS1, FKBP11, FKBP2, FOS, FRA10AC1, FTH1, FTL, FUS, FXYD1, FXYD5, GADD45B, GAPDH, GMFG, GNG5, GPS2, GPX4, GSTO1, GSTP1, GUK1, H2AZ2, H3-3B, HBEGF, HCST, HEBP2, HEXA, HEXB, HIGD1B, HINT1, HINT2, HNRNPA1, HNRNPA2B1, HNRNPD, HNRNPDL, HNRNPU, HP1BP3, HPGD, HSBP1, HSP90AA1, HSP90AB1, HSP90B1, HSPB1, HSPD1, HSPE1-MOB4, HSPH1, HYI, HYPK, ID2, IDH3G, IFI30, IFITM3, IFT25, IGFBP6, IGFBP7, IGSF6, IL6ST, ILF3, IRF1, ITGB1, ITGB1BP1, ITM2B, JAM2, JMJD1C, JPT1, KIF5B, KLRB1, KMT2E, KRT17, KRTCAP2, KTN1, LAMTOR2, LAMTOR5, LARP7, LGALS1, LGALS3, LMAN1, LMAN2, LMNA, LRMDA, LRRFIP1, LRRFIP2, LSM7, LTA4H, LUC7L3, LY96, MAGOH, MALSU1, MARCO, MCTS1, MCUB, MCUR1, METTL26, METTL5, MGLL, MGP, MGST2, MGST3, MICOS10-NBL1, MICOS13, MKNK2, MLEC, MORF4L1, MPC2, MRPL21, MRPL47, MRPL52, MRPS18C, MRPS21, MS4A7, MSN, MSRB2, MT1A, MT1E, MT1X, MT2A, MTCH2, MTDH, MTUS1, MVP, MYL6, MYL6B, MZT2A, MZT2B, NAA38, NACA, NANS, NAP1L1, NASP, NBDY, NCOR1, NDFIP1, NDUFA1, NDUFA11, NDUFA12, NDUFA13, NDUFA2, NDUFA7, NDUFAB1, NDUFAF3, NDUFB1, NDUFB10, NDUFB11, NDUFB2, NDUFB4, NDUFB6, NDUFB7, NDUFB8, NDUFB9, NDUFC1, NDUFC2, NDUFS2, NDUFS3, NDUFS4, NDUFS5, NDUFS6, NDUFS7, NDUFS8, NDUFV2, NEDD8-MDP1, NEXN, NFKBIA, NFKBIZ, NIT2, NME2, NOP53, NPC2, NR3C1, NSA2, NSMCE1, NSMCE4A, NSRP1, NUCB2, NUCKS1, NUDT22, NUDT5, NUPR1, OAZ1, OCIAD2, OPTN, OSBPL1A, OSBPL8, OST4, PABPC1, PABPN1, PAPOLA, PCM1, PDCD5, PDXK, PEX16, PFDN2, PFDN5, PFN1, PHIP, PHPT1, PILRA, PIN4, PLA2G2A, PLAAT3, PLAC8, PLAC9, PLIN2, PLPP3, PLTP, PNISR, PNKP, PNN, PNRC1, PNRC2, POLE4, POLR2F, POLR2G, POLR2I, POMP, PPA2, PPFIBP1, PPIB, PPIG, PPP1R12A, PPP1R14A, PQBP1, PRDX1, PRDX2, PRDX4, PRDX5, PRDX6, PRELID1, PRKAR2B, PRMT1, PRRC2C, PSAP, PSIP1, PSMA3, PSMA4, PSMA5, PSMA7, PSMB1, PSMB10, PSMB2, PSMB4, PSMB6, PSMB7, PSMC3, PSMD8, PSME1, PSME2, PTGDS, PTGES3, PTMA, PTMS, PTOV1, PTP4A2, PTPN6, PTPRE, PTTG1IP, PWP1, QARS1, RAB11A, RAB2A, RABAC1, RAC1, RACK1, RAD23A, RARRES1, RARRES2, RBIS, RBM25, RBM39, RBM8A, RBP1, RBP7, RBPJ, RBPMS, RBX1, RDX, REEP3, REEP5, RER1, RETN, REX1BD, REXO2, RFC1, RFXANK, RGS16, RNASET2, RNF130, RNF181, ROMO1, RPL10, RPL10A, RPL11, RPL12, RPL13, RPL13A, RPL14, RPL15, RPL17, RPL18, RPL18A, RPL19, RPL21, RPL22, RPL22L1, RPL23, RPL23A, RPL24, RPL26, RPL27, RPL27A, RPL28, RPL29, RPL3, RPL30, RPL31, RPL32, RPL34, RPL35, RPL35A, RPL36, RPL36A-HNRNPH2, RPL37, RPL37A, RPL38, RPL4, RPL41, RPL5, RPL6, RPL7, RPL7A, RPL8, RPL9, RPLP0, RPLP1, RPLP2, RPN2, RPP30, RPS10, RPS11, RPS12, RPS13, RPS14, RPS15, RPS15A, RPS16, RPS19, RPS2, RPS20, RPS21, RPS23, RPS24, RPS25, RPS26, RPS27, RPS27A, RPS27L, RPS28, RPS29, RPS3, RPS3A, RPS4X, RPS5, RPS6, RPS7, RPS8, RPSA, RRBP1, RSF1, RSL1D1, RSRC2, RTN4, RTRAF, S100A10, S100A11, S100A13, S100A4, S100A6, S100A9, S100P, SAP18, SAT1, SCGB1A1, SDHB, SEC11C, SEC61B, SEC61G, SEC62, SELENOH, SEM1, SEPTIN7, SERBP1, SERP1, SF3B2, SF3B6, SFPQ, SFTPC, SHARPIN, SIVA1, SKP1, SLC25A3, SLIRP, SLPI, SLTM, SMAP1, SNCG, SNF8, SNRPB, SNRPD1, SNRPD3, SNRPF, SNTB2, SNW1, SNX10, SNX6, SOD1, SOD2, SON, SP100, SPARCL1, SPATS2L, SPCS2, SPRY1, SPTBN1, SRI, SRM, SRRM2, SRSF11, SRSF5, SRSF7, SSB, SSBP1, SSR3, SSR4, STX8, SUB1, SUDS3, SUGT1, SURF1, SVIL, SYTL1, TACC1, TAF10, TAF1D, TALDO1, TAX1BP1, TBCA, TBCB, TCF25, TCF4, TECR, TESC, TFF3, TFPI, THBS4, THYN1, TIMP1, TKT, TLN1, TM4SF1, TMA7, TMBIM6, TMEM14B, TMEM176A, TMEM219, TMEM258, TMEM40, TMEM50A, TMEM59, TMSB10, TMSB4X, TNFAIP2, TNFSF10, TNFSF13B, TNNT1, TNNT3, TNRC6B, TOMM7, TOP1, TPM1, TPM2, TPM3, TPM4, TPR, TPT1, TRAM1, TRAPPC2L, TREM1, TRPT1, TSLIG1, TSTD1, TXN, TXNDC17, TXNIP, TXNL1, TYMP, TYROBP, TYW3, UBA52, UBE2B, UBE2D2, UBE2D3, UBE2Q2, UBL5, UBXN1, UBXN4, UCHL3, UFD1, UQCC2, UQCR10, UQCR11, UQCRB, UQCRH, UQCRQ, UROD, UVRAG, UXT, VIM, VPS28, VWF, WASHC3, WBP4, YBX1, YBX3, YIF1A, YWHAB, ZC3H15, ZCCHC17, ZFAND5, ZNHIT1, ZRANB2
Column: elife-70692-supp2.xlsx-table3B-geneR1A_uniq

Paper: PMC8563012 (part 3 of 4)
